Paper: PMC12363270
Source: Rummagene, which extracts columns of genes from supplementary tables. Genes are given as human symbols even where the study used another organism, and not in the table's order.

Column: fddev-04-1339936.nxml-TABLE_3-Biomarker
Genes (9): FSHR, RSPO1, LHCGR, EPCAM, SDC3, CXCR4, LPA, GPER1, CXCL12
